Paper: PMC12771612
Gene lists read by software from the paper's tables and supplementary files (Rummagene). Names were converted to human gene symbols, whatever the organism studied; row order is not kept.

Column: ECE3-16-e72822.nxml-TABLE_2-Reference_Cluster
Genes (13): KRT1 KRT10 KRT14 KRT15 KRT16 KRT18 KRT19 KRT23 KRT3 KRT4 KRT5 KRT7 KRT9
